Paper: PMC11335259
Gene lists read by software from the paper's tables and supplementary files (Rummagene). Names were converted to human gene symbols, whatever the organism studied; row order is not kept.

Column: 18_2024_5386_MOESM2_ESM.xlsx-Control_Biotin_Control_noBiotin-Genes; 18_2024_5386_MOESM3_ESM.xlsx-KO1_Control-Genes; 18_2024_5386_MOESM3_ESM.xlsx-IER3IP1WT_C1_full_dataset-Genes; 18_2024_5386_MOESM3_ESM.xlsx-IER3IP1L78_WT_full_dataset-Genes
Genes (788): PEF1, SEMA4B, MTPN, EIF4A1, HEXB, CFH, LCN2, SERPINI1, POGLUT3, LTBP1, RPL29, LACRT, ADGRF5, MICB, HBB, CTSB, G6PD, PLA2G15, CALU, SERPINB2, LIFR, YWHAQ, TTC13, CLN5, RECK, RECQL, P3H1, ST3GAL4, CSPG4, BMP1, CGAS, C1QTNF6, DCN, COPB1, GGH, NCCRP1, LGMN, RTN4R, XPNPEP1, OIT3, C4BPB, APOB, ACO1, HSP90AB1, C1S, CAPZB, NID1, LPL, SVEP1, STC2, QSOX1, MGAT2, CLIC4, KHDRBS1, BAIAP2, C1GALT1C1, HSPD1, PCBP1, LGALS3BP, NENF, NRXN3, EXTL2, SERPINB12, EIF3H, KPNB1, EIF4A3, GMPS, ADGRA3, CPD, ENTPD6, MAP2K1, TGFB3, YBX1, PRDX6, PCDH1, ATP5F1B, FAM20B, PSMB1, AHCY, SCPEP1, SPARCL1, GPX3, MIA3, RPS12, SEMA7A, ULBP3, IL6ST, RTN4RL2, CALM1, FBLN1, PLAUR, DSC1, PCDH12, SIL1, PSMA7, SND1, S100A8, IGLL5, PA2G4, PROS1, H1-5, MUCL1, FKBP9, VCAM1, DUT, CCT3, TLN1, PRSS23, PCSK6, HYOU1, SERPINE2, RPS20, FRMPD1, RPS3, HNRNPD, XPO1, BHMT, PTPRF, GLUL, CSF2RA, AKR1B10, PRB3, TIMP1, FAT4, LDLR, NLGN2, FAT1, TRABD2A, RPSA, MMP15, TGM1, ASPH, UROC1, PNP, HMGCS1, SERPINH1, PKM, PPARD, B4GALT3, HNRNPK, ATF6B, ARG1, C4BPA, RCC2, BMP6, TOR1B, PTMA, EPRS1, IL1RAP, DDX17, MARCKS, VCP, CACYBP, COL4A2, PAPPA, TUBB2A, NEO1, PDIA3, EEF2, MANBA, HSPB1, ECM1, UGGT1, VIT, PTPRM, HSPA9, TYMP, CFL1, GAA, CPQ, HSPA5, TMED4, CA9, PXDN, CSTA, C4B, ADK, SERPINA12, PREP, SNED1, RPL12, SERPINA1, PLTP, FLNA, PDGFRL, VARS1, DAG1, VCL, RNF150, PCDH17, NEU1, RPLP1, CDH13, ATF6, FAS, POF1B, FUCA2, POFUT1, PCOLCE, CUTA, EPHA5, EGFR, CTSC, PSMB5, YME1L1, SORT1, HLA-B, TGM3, PAPLN, ST6GAL1, PC, NRP1, PLBD2, ICAM1, NAP1L4, LDHB, CBR1, ATIC, ADAMTS1, COL1A2, CPA4, ITLN2, RPL11, ADGRD1, GPC5, ALDH1L1, DNASE2, DNAJB11, STIP1, IDS, CCT4, BANF1, LAMC2, LTBP4, HSPA4, ILK, COL6A1, AZGP1, ANGPTL3, B4GALT1, CAT, POMK, INSL4, PTMS, RTCB, HNRNPA3, SDHA, COL5A2, CST6, CORO1C, B4GAT1, PLOD2, LCAT, LAP3, KHSRP, ADAM9, CALML5, B4GALT5, F10, EIF3I, DSC2, COLGALT1, PDCD6IP, NPTX1, SERBP1, PYGL, BSG, GLG1, VAT1, CHST3, PRDX2, TMEM132A, APOC3, HYAL1, LAMA5, MGAT5, VGF, CDON, ETFB, CRNN, RPL17, PRKCSH, PRTG, DNAH8, SIAE, ADGRG6, SECTM1, SDF4, MAT2A, TUBB4B, ACTN1, DPYSL2, KRT6B, CPS1, RBBP7, ICAM5, CCT2, AXL, HLA-C, S100A7, EFEMP1, IDH1, MAN1A1, LXN, KIRREL1, FAP, CNTN1, CD44, MYL6, BMP2, SBSN, CTSV, COL12A1, RCN3, UXS1, PRR4, S100A6, ECEL1, CKAP4, HLA-A, HNRNPA2B1, POSTN, COLEC10, GAPDH, TFPI, IPO5, MELTF, FSCN1, CELSR2, C1R, IFI30, VASN, FABP5, LGALS7, CCT8, HNRNPA1, EIF3B, KITLG, DHX15, EFNA3, MATN2, PPA1, CDC37, TWSG1, CLTC, MINPP1, HS6ST1, ADAMTS4, BCHE, PSMA6, EEF1G, RRM1, FAM234B, P4HB, S100A4, RACK1, L1CAM, PAFAH1B1, PCSK9, LDHA, B2M, COL2A1, CTSF, IDE, DDR1, SEMA6D, LAMA1, ATP1B3, TPP1, NXPE3, PLXNB2, FAM53C, CTSZ, PVR, PSMA4, SEMG1, ERO1A, LTBP3, CTSL, PAICS, CNPY3, PPM1L, ASS1, ECE1, DSP, FGFR4, EDIL3, KIAA0319L, SEMA3C, NPM1, PRG4, NMT1, LRPAP1, LAMA3, CHST11, TLL1, RABGGTB, CPM, FASN, OLFML2A, PLOD1, SEMG2, ADAMTS13, NUCB2, PLAT, TMX3, ACTR2, GOLM1, RPS6, ABCE1, ENO1, TGFBI, NUCLEOLIN, B4GALT4, RPS10, SEMA3F, OLR1, ANXA2, YWHAZ, GBA1, PIP, FERMT3, IPO7, FMOD, BCAM, QSOX2, GNS, B3GNT5, NOMO1, GANAB, VTN, SERPINE1, RNASE7, OGN, ATRN, F11, PCDHGC3, MAN1A2, P4HTM, SLC25A5, THBS4, VLDLR, AHNAK, APP, CD70, MSTO1, CRCT1, PKP1, HEXA, LRP6, GNPTG, CCT5, FURIN, A2M, MTHFD1, CALR, BTD, DECR1, GSDMA, APLP1, TGFBR3, SH3BGRL3, DCD, PRMT1, CALD1, SPARC, LANCL1, TXNDC5, TGFB1, ADGRG1, APOA1, TCP1, GALNT3, ST3GAL1, LRP1, RPS2, LRP11, HNRNPL, AGRN, TYRO3, CLSTN1, TUBB, KPRP, PPP2R2A, ELAVL1, TTC17, MET, PTGES3, MCAM, IARS1, GALNT6, NUDT5, ERH, TOR1AIP2, HSP90AA1, KRT2, LYPD3, CHST14, FN1, MUC13, MIF, SH3BGRL, SULT1C2, CD58, GRN, RPLP2, SFN, IGFBP3, TMSB4X, ALDH1A1, BASP1, ADGRL1, ERAP1, LMAN2, CCDC80, PSMA1, CSRP1, A2ML1, PLOD3, CDH6, H1-0, SLIRP, CAND1, HSPG2, GALNT10, H1-4, TFRC, PPIC, GLB1, CAPZA1, PCBP2, GCNT2, VPS35, GDI2, AARS1, STRAP, CD55, SRSF2, COL1A1, BLMH, SMOC1, MAN2A1, OS9, CCDC134, SLC3A2, PKHD1L1, EFNA1, CSE1L, LASP1, ADAMTSL1, LRG1, NPTXR, KRT9, DDX47, EIF4B, NUCB1, LFNG, FGFR3, GALK1, CLIC1, SERPING1, COPA, NXPH4, PSMD10, NPR3, PTGFRN, APOD, ROR1, PPAT, EXT2, TUFM, CRELD2, NRP2, PCYOX1, ATP6AP1, LIPA, IGF2R, PAM, ERV3-1, EPPK1, FBLN2, DSG1, GOLIM4, PABPC1, EXT1, C1RL, C1QL1, PGD, LOXL2, GPC1, GAPDHS, PPT1, LAMC1, ADAM17, MAPRE2, SAE1, NCSTN, PHGDH, CP, FUCA1, PLEC, OSMR, YWHAE, ALCAM, DSC3, ATP6AP2, CLU, SEMA4D, USP14, NOG, ERP44, MTAP, VIM, NAP1L1, PPIB, TGFB2, PGK1, FBLN5, PRDX3, F13A1, LMNA, CARHSP1, TGOLN2, LAMB1, CRLF1, PCDH7, PARVB, LGALS3, PTPRS, CASP14, B4GALT2, NECTIN1, PLD3, PCOLCE2, CTSD, RXYLT1, PPIE, GALNT1, LRP5, MAN2A2, PKDCC, KRT1, PSMB6, IGFBP7, CELSR1, CFI, FAM20C, TUBA4A, UBA1, PRSS21, PPP2R1A, C3, APLP2, CRTAP, JUP, TNPO1, CTSA, WDR1, DHX9, C1QBP, GOLM2, IL27RA, HSPA13, C8B, PRSS3, SKP1, FGFRL1, CDH5, PODXL2, CA11, ROBO1, TXN, TPI1, CANT1, DYNC1H1, P4HA2, SUMF2, XYLT2, MSLN, AK2, TAF15, MGAT4B, CTBS, HP, SLITRK5, TKT, NME1, GLA, IL36G, COL5A1, MBTPS1, MGAT1, CORO1A, RNASET2, ADAM10, HBA1, ANTXR1, THBS1, UGGT2, TOR3A, SEMA3B, LYPLA1, ASAH1, PRDX1, PRSS56, COL11A1, ASNS, PTPRK, S100P, ADGRG2, BNC2, ADAM15, RGN, DDR2, AMIGO2, DSG2, MYH9, GGCT, LAMP1, HNRNPDL, ANGPTL4, PRCP, NAGLU, HNRNPU, ITFG1, ACLY, PODXL, HAL, RAN, RAB2A, HGD, DCTN2, SERPINB3, ANXA1, MAMDC2, RCN1, CNDP2, CDSN, PSAP, CDH10, PLXND1, APOA2, MAN2B1, PIGR, CRELD1, EPHB4, S100A9, FKBP10, HABP2, LOX, NEGR1, CACNA2D1, KDM4E, TNC, RPS3A, SPOCK1, H4C1, SLC39A10, FGFR2, PZP, HSP90B1, ICOSLG, P4HA1, TNFRSF21, ARF5, POGLUT2, HSPA8, CSGALNACT1, FAM234A, LYZ, CFB, ALDOA, LAMB2, PPIA, NECTIN2, CS, CD109, ALDH9A1, PTPRJ, IVL, BPNT2, PRH1, FGFR1, OAF, EIF6, GLRX3, PTPA, B3GNT2

Column: 18_2024_5386_MOESM3_ESM.xlsx-KO1Control_rescued_WT-Genes
Genes (103): HYAL1, YBX1, AGRN, TPI1, LAMA1, SERPING1, UGGT1, TGM1, CCT8, CD44, SNED1, APOA1, COL12A1, ADAMTS1, ETFB, P4HA1, PPP2R1A, APOB, FLNA, TXNDC5, P4HA2, MAMDC2, CRTAP, PLOD2, PAICS, SERPINA1, CAT, DNAJB11, VIM, P4HTM, BTD, CCDC80, PRKCSH, FKBP10, TTC17, CALR, EXT1, COLGALT1, PCYOX1, PKP1, TGM3, ANTXR1, HYOU1, HSPA9, CFH, CCDC134, RTCB, LRPAP1, ERP44, PTMA, PRSS56, GALK1, HBA1, FKBP9, NCSTN, MAP2K1, SUMF2, PAFAH1B1, CALU, APLP1, ST3GAL1, GANAB, RCN1, VCL, QSOX2, RACK1, MYL6, HSPA5, ERO1A, CSTA, ERAP1, P4HB, CASP14, CNPY3, C1RL, PRR4, CCT4, SIL1, COL5A2, NENF, HSP90B1, NRP1, POGLUT3, SDF4, HSP90AA1, P3H1, ENO1, KPRP, TTC13, CELSR1, SERPINH1, TMX3, SERPINE2, POGLUT2, CORO1C, RCN3, TGOLN2, BSG, PRDX6, CALML5, PDIA3, POFUT1, UGGT2

Column: 18_2024_5386_MOESM3_ESM.xlsx-Reactome_Decreased_KO1_Control-Gene_Symbol; 18_2024_5386_MOESM3_ESM.xlsx-GOCC_Decreased_KO1_Control-Gene_Symbol
Genes (59): PLEC, ENO1, DSG1, VIM, CSTA, MAP2K1, RACK1, TGM3, SERPING1, SBSN, DSC3, CALML5, CCT8, TMX3, SNED1, AZGP1, CAT, TGOLN2, RTCB, CORO1C, ETFB, HSPA9, LAMA1, DSC1, COL5A2, PAICS, PAFAH1B1, MYH9, APLP1, CASP14, CELSR1, KPRP, HSP90AA1, PPP2R1A, FLNA, ANXA2, SERPINB3, YBX1, COL12A1, JUP, APP, POF1B, SPARCL1, CCT4, TGM1, SEMG1, PKP1, VCL, SERPINA1, S100A7, NCCRP1, TPI1, DSP, CCDC80, LGALS7, AGRN, FBLN2, PTMA, MYL6

Column: 18_2024_5386_MOESM3_ESM.xlsx-Reactome_Increased_KO1_Control-Gene_Symbol; 18_2024_5386_MOESM3_ESM.xlsx-GOCC_Increased_KO1_Control-Gene_Symbol
Genes (158): HLA-C, TXNDC5, LRP1, BSG, FKBP10, AMIGO2, CFI, ITLN2, KIRREL1, SIL1, MET, ATRN, GAA, HLA-B, COLGALT1, HSP90B1, P4HTM, NCSTN, C3, APOB, AXL, PRSS56, TRABD2A, TFPI, MCAM, GLB1, NAGLU, QSOX1, MAMDC2, ICAM1, LIFR, ANTXR1, GANAB, LRP11, NLGN2, UGGT1, LPL, CCN3, EXTL2, CFH, C1R, SLC3A2, OAF, POFUT1, IGF2R, ALCAM, CRTAP, PLOD1, PCYOX1, CD44, BMP6, FAM234A, PXDN, ADAMTS1, BCAM, P4HB, GCNT2, TGFBI, CTSZ, ADAM10, SDF4, GNS, C1RL, NEGR1, TTC13, ST3GAL1, EXT1, ADAMTS4, PLOD2, PAPPA, PDIA3, GALNT1, ICAM5, NRP1, LAMA3, POGLUT3, HYOU1, GALK1, IFI30, BMP2, MGAT1, SUMF2, P4HA2, NENF, CDON, FGFR1, PRKCSH, UGGT2, SERPINE2, TTC17, PVR, COL1A2, MINPP1, PCSK9, POGLUT2, PRDX6, HYAL1, STC2, PCOLCE, HSPA5, DNAJB11, VASN, GNPTG, RCN3, CALR, IL27RA, SERPINH1, BTD, PDGFRL, ERO1A, FKBP9, CHST3, P4HA1, CCDC134, TMEM132A, APOA1, L1CAM, TIMP1, MAN2A1, PCDH17, LRPAP1, FAT4, ATF6B, SLITRK5, PAM, EFEMP1, SERPINI1, TOR1B, ANGPTL4, LRG1, CDH10, ERAP1, LMAN2, PLOD3, QSOX2, ERP44, P3H1, CHST14, MBTPS1, NOMO1, SEMA4B, LOX, DAG1, CNTN1, PTPA, PTPRF, PRR4, TPP1, FAP, RCN1, F11, B4GALT1, IL6ST, CNPY3, CALU, CTSL, XYLT2, HBA1

Column: 18_2024_5386_MOESM3_ESM.xlsx-Reactome_L78P_WT_Decreased-Gene_Symbol
Genes (136): CELSR2, B4GALT2, LTBP4, LIFR, CTSC, HNRNPK, FUCA2, ADGRG1, BCHE, TMED4, GNPTG, EXTL2, FUCA1, PTGFRN, GAA, LGMN, TGFBR3, PLA2G15, GRN, CTSB, PPIB, EFNA3, CCDC80, IGFBP3, LRP11, CFI, FAM20C, MCAM, CTSF, TNFRSF21, COL1A2, LAMA3, ICAM5, TYRO3, ARF5, PC, NEO1, ATRN, NAGLU, GGH, INSL4, LAMA1, MGAT5, HLA-A, LAMB1, MAN1A1, PPT1, CHST14, MSLN, B4GALT4, TOR1B, NEGR1, ADAM10, LDHB, PTMA, PTPRS, PTPRK, COL5A1, ROBO1, DSG2, FGFR2, MAN2A1, ACO1, CFB, B3GNT5, ADAM9, PLBD2, ATP6AP1, VIT, APOA2, STC2, PCOLCE, PRDX3, EFEMP1, MBTPS1, RNASET2, PCDH17, PCBP2, CANT1, MAN2B1, PPM1L, TLL1, SERPINI1, GALNT6, SERPING1, HEXA, PVR, MINPP1, BCAM, GLG1, CUTA, EDIL3, TWSG1, EFNA1, OAF, PRCP, HLA-C, PROS1, THBS1, PXDN, COL1A1, UGGT2, MGAT4B, ST6GAL1, FAT1, PTPRF, PCDH7, BMP6, B4GALT5, NOMO1, SERPINA1, FAT4, VGF, HEXB, B3GNT2, TPP1, DDR1, GLA, ADAMTSL1, MELTF, NECTIN2, EPHA5, MANBA, IGF2R, HSPG2, LAMB2, LRG1, CA11, CDH10, GBA1, DSC2, SEMA6D, LOX, LAMC1, PLOD1, TUBB4B

Column: 18_2024_5386_MOESM3_ESM.xlsx-GOCC_L78P_WT_Decreased-Gene_Symbol
Genes (138): PRCP, LOX, GLA, ADAM9, TNFRSF21, CTSB, FUCA2, GRN, EPHA5, VGF, ACO1, EFEMP1, TPP1, SEMA6D, LAMA1, FAT4, PPIB, CUTA, COL1A1, COL5A1, HLA-A, BCHE, EFNA3, CDH10, PTPRS, PTMA, MCAM, OAF, PXDN, HEXB, LGMN, PLA2G15, CELSR2, LRP11, GAA, B4GALT5, MINPP1, TMED4, ADAMTSL1, B4GALT4, HLA-C, TLL1, RNASET2, PTPRF, COL1A2, GGH, HSPG2, MBTPS1, LDHB, NEO1, ARF5, MSLN, TYRO3, DSG2, PTPRK, FUCA1, GALNT6, APOA2, GLG1, TUBB4B, LAMC1, HEXA, ADGRG1, MANBA, MAN2A1, BCAM, LRG1, EDIL3, MGAT4B, TGFBR3, NAGLU, PPIC, PLBD2, B3GNT5, PCDH17, GNPTG, MAN2B1, LAMA3, LAMB2, FAT1, INSL4, NEGR1, ADAM10, MGAT5, GBA1, VIT, EXTL2, ATRN, PRDX3, PPT1, ST6GAL1, CANT1, PLOD1, NOMO1, B4GALT2, DSC2, PCBP2, CTSC, CA11, FAM20C, HSPA9, LAMB1, UGGT2, BMP6, PVR, EFNA1, CFI, CCDC80, ROBO1, PTGFRN, MAN1A1, ATP6AP1, SERPINA1, IGF2R, B3GNT2, PCDH7, CTSF, SERPINI1, FGFR2, ICAM5, CHST14, NECTIN2, SERPING1, IGFBP3, LTBP4, PC, CFB, TWSG1, LIFR, STC2, PPM1L, THBS1, DDR1, PROS1, HNRNPK, PCOLCE, MELTF, TOR1B

Column: 18_2024_5386_MOESM3_ESM.xlsx-Reactome_L78P_WT_Increased-Gene_Symbol; 18_2024_5386_MOESM3_ESM.xlsx-GOCC_L78P_Increased-Gene_Symbol
Genes (43): EPRS1, VCL, LRPAP1, CALU, HSP90B1, TXN, UGGT1, CAT, NRP1, CALD1, FABP5, DSC1, GANAB, HSPA5, DSC3, ARG1, HYOU1, CORO1C, FKBP10, SPOCK1, CALR, P4HB, CST6, PRKCSH, DSP, POFUT1, TMSB4X, ERO1A, ERP44, PCYOX1, CSRP1, PRG4, IVL, FMOD, HSPB1, PDIA3, FKBP9, DSG1, TXNDC5, KRT1, P4HA1, RCN1, SUMF2

Column: 18_2024_5386_MOESM4_ESM.xlsx-GOCC_TotalProteome_Decreased-Gene_Symbol; 18_2024_5386_MOESM4_ESM.xlsx-GOBP_TotalProteome_Decreased-Gene_Symbol
Genes (83): TRAF5, TMEM59, AP3M2, AAAS, THAP11, RPS6KB2, SORBS2, EEIG2, FPGT, SDF4, PARP2, PRSS56, YIPF5, PRPS1, PTBP2, NAV2, KDM4B, TJP3, UNC13D, PRUNE1, DHRS3, GABARAPL2, CHTF8, GNAO1, ANAPC2, APOL2, TMEM106B, ABHD11, QPRT, PIGN, GFER, MICAL2, HINT3, TMEM62, ZFX, NHS, BMAL1, SNAP25, TMOD1, CDCA2, FNBP1L, IRS2, DHRS4, SLC12A3, GLT8D2, S100A9, FOXJ2, NHERF2, TMX4, MELTF, SUPT4H1, CRYAB, ZMIZ2, PFN2, NES, CRABP2, VPS4A, IFITM3, PABIR2, UBASH3B, COL5A2, CYBA, AIF1L, AP3S2, ZNF503, PRMT9, SLC25A35, EPN1, CNNM2, CLIC3, TEX2, CPEB4, CRIP1, PCYOX1L, ZNHIT2, LONP2, PXMP2, PGAM1, ANXA11, DSG3, TM7SF3, XXYLT1, HPSE

Column: 18_2024_5386_MOESM4_ESM.xlsx-GOCC_TotalProteome_Increased-Gene_Symbol; 18_2024_5386_MOESM4_ESM.xlsx-Reactome_TotalProteome_Increase-Gene_Symbol
Genes (179): STAT2, ARF4, DIMT1, RAB8B, PJA2, HDAC2, ATP5PO, COQ3, MTMR12, HEXB, LTN1, SEC23A, TAGLN2, ANXA8L1, TPM3, LIN7C, SERPINI1, KMT2C, TMEM33, RPS10, THAP12, GGA2, STK3, TNS1, MDH1, PDXDC1, SQSTM1, S100A10, RAB11A, SUDS3, GALK2, SCAMP2, COBLL1, HELZ, GPD1L, YWHAZ, TMED7, RPIA, GUK1, ANO10, RAP1A, LRCH1, S100P, SLCO4A1, DECR1, DDX21, CASP1, NSMCE2, NME1, GGPS1, DES, KIAA1217, MCTP2, ABCC1, GLMN, TOP3A, ENO1, IQGAP1, RPL22L1, DNAJB6, CDK7, COPG1, STING1, SRP54, ALDH3A1, RPLP2, VAMP3, NAA16, ANXA3, LIMA1, HNRNPM, GALNT1, MIDEAS, PTGS2, GART, SCPEP1, MTAP, GSTP1, CETN3, SH3KBP1, ZYX, PAGE1, PRDX3, LAMC1, LACTB, KCTD12, SERF2, ARHGAP17, GLO1, RSL24D1, LAMB1, SARS2, GSTM3, HSPE1, MCUB, NDUFAF2, OSBP2, SQLE, ARHGEF11, GOLPH3, OTULINL, AMPD2, PHF2, SAMD9, GNAI3, C3, RPL11, USP11, CTNNAL1, ERBIN, SCD, SLC25A32, FAM3C, GAA, S100A2, UQCC3, DCTPP1, CENPH, TOMM6, ITGA1, CDV3, TRMU, AGPAT5, SKP2, GDPD3, BOLA2, HLA-B, ANXA1, LRRC59, COMT, MYL6, MOSPD1, COPB2, NNT, ADSS2, RRP9, PAPSS2, POLR3F, POFUT4, HEATR6, IL18, PSMA2, GLA, DOCK1, PLIN4, STAU1, CALM1, POLR3G, MAN2A1, EEA1, MRRF, HNRNPUL2, RAB6A, BCAR3, CFAP97, CD83, NEGR1, ITGA3, RCN3, PDLIM7, PDXK, DNTTIP1, PELO, HMOX1, TAOK3, ATG5, POLR3K, RPL19, MELK, CTSB, MAZ, FASTKD2, TNPO1, CFAP298, THUMPD1, MTG2, GFPT1, FIG4, PDZD11

Column: 18_2024_5386_MOESM7_ESM.xlsx-IER3IP1_KO1_Control_WT_rescued-Genes
Genes (137): KRT18, SRRM2, ECEL1, TMC7, UGGT2, UBA2, FGFR2, UBE2O, ADGRG6, PTPN1, SLC12A7, PSMC1, HSD17B11, CAD, IKBIP, MAGED2, CD83, ETFA, ATP13A3, ADGRG2, MTOR, ITGA5, CLIP1, THBS1, CD99, CSTB, DMAP1, AMIGO1, ATM, ABCC5, SMOC1, TFB2M, DIAPH1, UPF1, ATR, FASTKD2, AARS1, CDH24, PSMD11, PDCD10, P3H1, ADGRG1, HMGB1, H1-10, RUSF1, PIGG, NUP188, NENF, FAHD2A, TRIO, LRPAP1, SLC4A2, CDH10, HSPG2, COPG1, RBBP7, PDXDC1, DHPS, CNPY3, PUS7, QSOX2, RPLP0, STIP1, CD44, CHERP, FUBP1, MBOAT7, MKI67, CD47, MACO1, HIP1R, NHERF1, SUMF2, COPA, EPHB3, SSRP1, TFPI, PRKDC, WASHC5, ITGB4, ERP44, PPME1, ITGA3, CAP1, FAT4, OSMR, DECR1, LAMC1, SCD, PDCD4, PFKP, SKIC2, SREK1, ERMP1, AGRN, NUP210, GPX8, TMX3, PCNP, PSMD2, SGPL1, HSP90AA1, PAPPA, HACL2, PAK2, IL4R, FOXC2, USP1, COL12A1, LRP1, ACVR2A, NOP56, HEXB, COL5A1, AMIGO2, PAK1IP1, CLPTM1L, THRAP3, SURF4, EIF4G1, UTRN, STMN1, CPS1, YIPF3, FASTKD4, NOP58, RPL17, SLC25A10, ALDH1L2, STXBP3, ACADM, CKB, GALNT1, ABCC3, FTO, LAMA1, RFC4

Column: 18_2024_5386_MOESM7_ESM.xlsx-GOCC_Surface_Decreased-Gene_Symbol; 18_2024_5386_MOESM7_ESM.xlsx-Reactome_Surface_Decreased-Gene_Symbol
Genes (95): FAHD2A, EIF3L, PSMD11, USP1, CD99, SPTAN1, NHERF2, ACADM, HSPA4, H1-4, DMAP1, MME, SIRPA, MET, ZRANB2, ATP13A3, SPTBN1, CAP1, THRAP3, ERP44, ACO2, UNC5B, ETFA, SGPL1, HACL2, ACVR2A, SSRP1, RPL17, AMIGO1, FH, EIF4G1, FGFR2, RFC4, UGP2, AGL, STIP1, ECEL1, KITLG, SLC4A2, PDCD4, PDCD10, PAK2, H1-10, UBE2O, SLC12A7, FTO, SUB1, UBA2, NUMA1, MKI67, PAK1IP1, EEF1D, DHPS, HMGB1, RDX, PCNP, ADGRE5, CPS1, KRT18, LAMA1, ABCC5, PSMC1, MDH2, RPLP0, PUS7, RBBP7, TGFBR3, FUBP1, NOP58, UPF1, FOXC2, GGT1, CNPY3, UTRN, STMN1, HSP90AA1, SRRM2, MELTF, EPHB3, FGFR3, ACACB, AARS1, CKB, SUMF2, DIAPH1, NENF, PPME1, HADH, KARS1, NOP56, CLIP1, FAAH2, NHERF1, PSMD2, CD47

Column: 18_2024_5386_MOESM7_ESM.xlsx-GOCC_Surface_Increased-Gene_Symbol; 18_2024_5386_MOESM7_ESM.xlsx-Reactome_Surface_Increased-Gene_Symbol
Genes (140): MAGED2, CDH24, ADGRG2, RBBP6, CAD, MTOR, ITGB1, MBOAT7, MTHFD1L, ATM, SLC7A2, SEC63, NONO, YIPF3, CCDC80, TMX3, LAMB1, PIGG, NRP1, CHERP, PRKDC, COL5A1, LTN1, ITGB5, IKBIP, HSD17B11, CTNNA1, ATP7B, ALDH1B1, ITGB4, THBS1, RCN3, ABCC1, PTPN1, IPO11, GALNT1, ADGRG6, RPS15A, CD44, TNPO1, ITGA3, ADGRG1, PLIN4, CD83, ATXN2L, COPG1, NUP188, ATP13A1, WASHC5, ITGA5, CLSTN1, ABCF2, SLC16A6, SLC27A2, CDH10, MACO1, PFKP, CSTB, NEGR1, PCCB, LAMA3, RUSF1, BTN3A3, NID1, PLXND1, ALDH1L2, ANAPC7, COPA, MAN2A1, SKIC3, ADCY6, HEXB, SREK1, STXBP3, RETSAT, SKIC2, QSOX2, INSR, SRPRA, TMC7, FAR1, HIP1R, LAMA5, NNT, GPX8, HSPG2, SLC25A10, SURF4, DECR1, IL4R, NT5E, ITGA1, LRPAP1, AMIGO2, CLPTM1L, MDN1, AGRN, COG7, NUP210, COG5, P3H1, GTF2I, TFB2M, CLASP1, ATP1B1, ABCC4, RNF213, XPO6, UGGT2, BCAM, TNS1, BTN3A2, TFPI, SCD, PLXNB1, LMBRD2, TRIO, SMOC1, LNPEP, SLC3A2, ERMP1, FAT4, ABCC3, ATR, LRP1, SFSWAP, ITGA2, PDXDC1, DCBLD1, PAPPA, EDIL3, OSMR, PLK1, LAMC1, ALCAM, COL12A1, ADAMTS1, FASTKD4, FASTKD2, LRP4

Column: 18_2024_5386_MOESM8_ESM.xlsx-Polarized_distribution-Basolateral
Genes (30): DAG1, DSC3, ABCC3, ABCC1, ITGA2, SEMA4B, SLC3A2, SLC12A7, MET, PLXNB1, IL6ST, ADAM10, ABCC4, ITGB4, KITLG, TIMP1, ATP7B, L1CAM, LRP1, ATP1B1, ABCC5, CLSTN1, HYOU1, INSR, ITGB1, APLP1, ITGA3, CD44, CFI, BCAM

Column: 18_2024_5386_MOESM8_ESM.xlsx-Polarized_distribution-Apical
Genes (14): BSG, SLC4A2, ABCC4, SLC3A2, ADGRG2, MME, GGT1, HEXB, ATP7B, SLC27A2, SERPINA1, LRG1, ABCC5, NT5E
